Paper: PMC8762305
Gene lists read by software from the paper's tables and supplementary files (Rummagene). Names were converted to human gene symbols, whatever the organism studied; row order is not kept.

Column: Table_3.docx-0-PBAF_Antibodies
Caption: protein levels of BAF45A in long bone and osteoblast cells, using anti-BAF45A antibody ( **Supplementary Table S3**)  Click here for additional data file
Genes (9): PBRM1, PHF10, SMARCA4, RUNX2, GAPDH, BRD7, SMARCC1, ARID2, DPF2
